Paper: PMC10236479
Source: Rummagene, which extracts columns of genes from supplementary tables. Genes are given as human symbols even where the study used another organism, and not in the table's order.

Column: fneur-14-1172833.pdf-2-Level; fneur-14-1172833.nxml--Unnamed_0; Data_Sheet_1.pdf-0-Unnamed_0
Caption: within the study cohort. Median ADC values computed across these categories are summarized in **Table 2**  ADC measures of the spinal cord, categorized by vertebral level and cohort groupingsC1C2C3C4C5C6C7C7/T1
Genes (6): C7, C2, C5, C6, C3, C4A
